Source: Rummagene, which extracts columns of genes from supplementary tables. Genes are given as human symbols even where the study used another organism, and not in the table's order.

Genes (8): AMBP, B2M, CST3, HAVCR1, LCN2, RBP4, SPP1, TIMP1
Column: main.nxml--Parameter
Caption: ability was not promising with the observed AUCs in the range 0.546 to 0.721 (**Table 5**)  Diagnostic performance of candidate markers in distinguishing CKDu, and ECKD from NECKDSensitivityCKDu vs. NECKDA1MB2MCST3NGALOPNRBP4KIM1TIMP1ECKD vs. NECKD

Paper: PMC6829189
